Source: Rummagene, which extracts columns of genes from supplementary tables. Genes are given as human symbols even where the study used another organism, and not in the table's order.

Genes (29): ATP2B4 BCL2 BPTF CCND1 CDKN2C DCAF7 DDX42 EIF3H FBXW7 GALNT10 HLA-DRA IGDCC4 INTS14 JAZF1 NUCB2 OGDH PHACTR2 PLEKHM2 PROS1 RABGAP1 SENP2 SKIC2 SLC39A11 SLIT3 SOBP SYN2 THADA TOM1L2 UBE2E2
Column: v1.xml-Table_4-Unnamed_0

Paper: PMC7884093
